Paper: PMC13398129
Gene lists read by software from the paper's tables and supplementary files (Rummagene). Names were converted to human gene symbols, whatever the organism studied; row order is not kept.

Column: ADVS-9999-e76784-s002.docx-0-Target_gene; ADVS-13-e76784-s002.docx-0-Target_gene
Genes (15): AVPR1A, CCR4, CYSLTR2, HRH1, PTGFR, HRH2, HTR2A, HTR1B, GLP1R, F2R, PTGER4, EDNRA, SUCNR1, P2RY1, CHRM3
